Paper: PMC9795608
Source: Rummagene, which extracts columns of genes from supplementary tables. Genes are given as human symbols even where the study used another organism, and not in the table's order.

Column: 13287_2022_3214_MOESM1_ESM.docx-2-Gene
Caption: Bone marrow was aspirated from vertebral bodies of six patients (Additional file **1**)  Additional file 1. Supplementary information including cell donor information, medium composition, details of assays used for gene expression analysis, summary of GLUT3 and GLUT5 flow cytometry analysis, analysis of SOX9/RUNX2 ratio
Genes (14): PPARG, SLC2A3, COL1A1, MMP13, BGLAP, ALPL, SLC2A5, SOX9, ACAN, RUNX2, RPLP0, SP7, COL2A1, COL10A1
